Paper: PMC8449951
Gene lists read by software from the paper's tables and supplementary files (Rummagene). Names were converted to human gene symbols, whatever the organism studied; row order is not kept.

Column: NIHMS1730380-supplement-3.xlsx-Sheet1-Table_S3
Caption: cDNA using SuperScript IV Vilo Mastermix (Invitrogen). Primer sets used can be found in **Table S3**
Genes (16): ADIPOQ CIDEA DIO2 EBF3 ELOVL3 ELOVL4 FBXO31 HACD2 LCLAT1 MFSD2A MPZL2 PDK4 PPARA PPARGC1A PRDM16 UCP1

Column: NIHMS1730380-supplement-2.xlsx-Sheet1-Unnamed_5
Caption: identified 1,276 such genes, indicated in Figure 3A as red circles and listed in **Table S2**
Genes (1066): ABCA1 ABCB7 ABCC10 ABHD15 ABI2 ABTB2 ACKR2 ACLY ACOT7 ACSS1 ACSS3 ACTN1 ACTN2 ACTN4 ADAM17 ADAM8 ADAMTS15 ADAMTS4 ADAMTS9 ADAMTSL3 ADAP1 ADCK1 ADCK2 ADCY10 ADGRA3 ADGRD1 ADGRE1 ADGRG1 ADPGK ADTRP AFDN AGBL2 AHSA1 AIF1L AIG1 ALCAM ALDH1A3 ALDH2 ALG11 ALKBH3 ALOX5AP AMACR AMDHD2 AMOT AMOTL1 ANGPT1 ANGPTL2 ANK1 ANKRD13B ANKRD44 ANKZF1 ANP32B ANPEP ANXA2 APCDD1 APH1A API5 ARB2A ARF4 ARHGAP25 ARHGAP29 ARHGDIB ARHGEF12 ARHGEF19 ARHGEF5 ARL14EP ARMC6 ARMCX2 ARPC5L ARPIN ARRB2 ASB2 ASL ASPA ATAD1 ATG13 ATOX1 ATP10A ATP1A2 ATP1B1 ATP1B2 ATP2B4 ATP5MC1 ATP5MF ATP6V0A2 ATP6V0D2 ATP6V0E1 ATP6V1E1 ATPSCKMT AUTS2 AVEN AXL B3GALT2 B4GALNT1 B4GALT2 BASP1 BBS1 BBS10 BCAR1 BCAR3 BCAT2 BCKDHA BCL7C BEAN1 BGN BIN1 BMP8B BMPER BPNT1 BRD7 BSCL2 BTBD1 C1GALT1C1 C1QA C1QB C1QC C5AR1 CABCOCO1 CACFD1 CACNB1 CADM3 CALD1 CALM2 CAMK1D CAMK2B CAND2 CAPG CARD6 CARMIL1 CASP12 CASP8 CASQ2 CAVIN1 CBL CCDC125 CCDC126 CCDC191 CCDC47 CCDC57 CCDC80 CCDC88C CCNQ CCR2 CCR5 CCSER2 CD248 CD320 CD34 CD37 CD44 CD52 CD53 CD55 CD74 CD84 CD86 CD93 CDC34 CDC37L1 CDC45 CDH5 CDK2 CDKN2C CDO1 CDR2 CDSN CDT1 CEBPA CEBPD CENPU CEP44 CEPT1 CERCAM CFP CHCHD4 CHD7 CHMP1B CHN1 CHORDC1 CIAO1 CIAO2A CIAO3 CIAPIN1 CIB1 CIBAR1 CILP CIPC CLCF1 CLEC12A CLEC3B CLN3 CLU CMTM3 CNDP2 CNN2 CNN3 CNPY2 CNTNAP1 COA4 COA7 COL12A1 COL14A1 COL15A1 COL18A1 COL1A1 COL28A1 COL5A1 COL6A1 COL6A2 COL8A1 COMTD1 COPS9 COQ3 CORO1A CORO1C COTL1 COX11 COX17 COX7A1 CPE CPNE9 CREB3L1 CREB5 CREBRF CREM CRIM1 CRISPLD2 CRYAB CRYBG3 CRYZ CSF1R CSF2RA CTBP2 CTDSP2 CTH CTSC CTSH CTSZ CTTNBP2NL CUX1 CX3CL1 CXCL16 CYBA CYBB CYP1B1 CYP26B1 CYP2E1 CYP2U1 CYRIB CYTH3 CYTH4 CYTIP DAAM1 DAB2 DAPK1 DBN1 DCAF11 DCHS2 DCN DCPH1 DCUN1D1 DDT DDX46 DENND4B DESI1 DHRS11 DHRS9 DHTKD1 DLG1 DLK1 DMRT2 DNAAF10 DNAH17 DNAJA1 DNAJA4 DNAJB1 DNAJC11 DNAJC25 DOCK2 DOCK8 DOK2 DOK7 DPH1 DPT DPYSL3 DTWD2 DTX2 DUS3L DUSP18 DYRK1B EAPP EBF2 ECM1 EEIG2 EFEMP2 EFHD1 EGFLAM EHBP1 EHD2 EID2B EIF2B3 ELF4 ELMO1 ELP3 EMD EMILIN2 EMP1 ENDOD1 ENHO ENO3 ENPEP EPB41L2 EPB41L4B EPG5 EPHA2 EPHX1 EPS8 ERF ESRRA ETV6 EVA1C EVL EXD2 EXT1 EYA2 F11R FADS1 FADS2 FADS3 FAM114A1 FAM120AOS FAM162A FAM20C FAM234A FAM32A FAM43A FAM76B FAM78B FAP FARP2 FASTKD1 FASTKD2 FASTKD4 FAT1 FBH1 FBLN2 FBN1 FBXL15 FBXL18 FBXL2 FCER1G FCGR2B FERMT2 FGF10 FGFRL1 FGL2 FHIP1A FHL3 FKBP10 FLNC FN1 FN3KRP FNDC1 FNDC3B FNDC5 FNTB FOXN3 FOXP1 FPGT FRMD4A FRRS1 FSCN1 FSD1L FSD2 FSTL1 FUOM GALC GALNT16 GALNT6 GANAB GAS1 GAS6 GAS7 GCLM GET3 GFM1 GFM2 GHITM GID8 GIN1 GK GLIPR2 GLT1D1 GMNN GMPR GMPS GNAI2 GNG2 GNPTG GOLPH3L GOT1 GPC3 GPR153 GPR157 GPR65 GPRC5C GRB14 GRIP2 GSDMD GSN GTF2IRD2 GTF3C3 GULP1 HACL2 HAPLN4 HAVCR2 HCAR2 HCCS HCFC1 HCN2 HDGFL3 HDHD2 HEBP1 HELB HEPH HES1 HEXIM1 HEY2 HGF HIGD1A HIKESHI HIVEP1 HMBS HMCN2 HMGCS1 HPRT1 HR HSD17B12 HSP90AA1 HSPA12A HSPA1A HSPA1B HSPA4L HSPA8 HSPA9 HSPD1 HSPE1 HSPH1 HTRA3 HVCN1 ICAM1 IDH3A IDNK IFI27 IFT140 IGFBP5 IKBKG IL1R1 IL2RG IL33 IL7R ILDR2 IMP3 INSIG1 INTS2 IQCC IRF5 IRF8 ISLR2 ITGA4 ITGA6 ITGB2 ITGB5 ITIH5 ITK ITM2A ITPK1 JPH2 JRK KCNJ11 KCNK3 KCNQ4 KDM2B KDM4A KDM5C KIF26A KIF3C KIFC3 KIRREL3 KIT KLF7 KLHDC1 KLHL22 KLHL24 LAMA4 LAMA5 LAMB3 LAMC1 LAMP2 LAMTOR1 LAPTM5 LASP1 LAT2 LBP LCP1 LCTL LDAH LDB2 LDHB LEKR1 LEO1 LETM1 LETMD1 LGALS3 LGI1 LHFPL6 LIFR LIMCH1 LIN52 LIPG LMAN2 LMO1 LOXL2 LPCAT3 LPL LRFN3 LRP8 LRRC8C LSP1 LYNX1 LYRM4 LZTR1 MAGED2 MAGI1 MAGT1 MANEA MAP1A MAP3K9 MAP4 MAPDA MAPRE2 MAPRE3 MARCKS MAST4 MAT2B MATN2 MAVS MBNL3 MCCC1 MCM3AP MCTS2 MCUB MDFIC MED12L MED13L MED14 MEDAG MEF2C MEIS1 MEST METTL15 METTL18 MFAP5 MINDY1 MIX23 MMACHC MMP12 MMP14 MPC2 MPEG1 MPHOSPH8 MPP2 MPV17L2 MPZL1 MPZL3 MRPL15 MRPL36 MRPL46 MRPL47 MRPL54 MRPL9 MRPS11 MRPS23 MRS2 MSANTD4 MSRB1 MSRB3 MTCH2 MTFP1 MTG2 MTSS2 MTX2 MYADM MYCBP2 MYH9 MYL12A MYO1F MYOC MYOF MYRIP NAAA NACC2 NANS NAP1L1 NAV3 NBL1 NCF2 NCKAP1L NCKAP5L NCOA1 NCOA7 NCOR1 NDN NDUFAB1 NDUFB6 NEK6 NEO1 NEU3 NEURL2 NEURL3 NFE2L3 NFIB NFYC NGRN NID1 NID2 NLGN2 NNAT NOXRED1 NPR2 NR1D1 NR2F6 NRAP NRDE2 NREP NRP2 NSUN5 NT5M NTN1 NTRK2 NUCB2 NUDT19 NUDT6 NUDT7 NUMA1 NUMBL NUP88 NUPR1 NYAP1 OAF OBSCN OLFM1 OLFML1 OSBPL2 OSCP1 OXSM P2RX7 P2RY6 P3H3 P4HA1 PADI2 PAM16 PCDH17 PCM1 PCOLCE PCSK5 PDCD10 PDE10A PDE1C PDE3A PDE4B PDGFA PDLIM2 PDLIM7 PDSS1 PECAM1 PER2 PF4 PFKP PGAP1 PGAP6 PGK1 PGM5 PHKG1 PI16 PIK3R3 PIK3R5 PKIA PLA2G4A PLAT PLCD1 PLCE1 PLCXD2 PLD4 PLEK PLEKHG1 PLEKHM3 PLEKHO2 PLK2 PLSCR3 PLSCR4 PLXDC2 PLXNA1 PLXNA4 PLXNC1 PMM2 PNP POLA2 POLR1A PON3 POP7 POSTN PPFIBP1 PPIF PPP1R13L PPP1R18 PPP1R2 PRCP PRDM11 PREX1 PRKAA1 PRKAB2 PRKCH PRKCSH PRKX PROCR PRODH PRR5 PRRC2B PRRX1 PRSS23 PSD3 PSMB5 PSPC1 PSTPIP2 PTCD2 PTDSS2 PTN PTP4A3 PTPN14 PTPN21 PTPRJ PXDN PXMP2 PYGM PYGO1 QRSL1 QTMAN RAB11FIP4 RAB3A RAB3IL1 RAB5IF RAB6B RACGAP1 RAF1 RAP1B RARRES2 RASSF5 RB1CC1 RBKS RBM47 RBM5 RBMS1 RBPMS2 RCN3 RECQL5 RELL1 RESF1 RGCC RGL1 RGL2 RGS1 RHBDF1 RHOC RHOJ RILP RILPL2 RINT1 RIOX2 RNF182 RNF19B RNF5 RNPS1 ROBO4 ROCK2 RP2 RPAP1 RPS6KA3 RPS6KA5 RRAGC RRM1 RRM2 RTL8C RTN2 RXRB RXRG S100A11 S100B S1PR1 SACK1G SACM1L SAMD4A SAR1B SASH3 SAYSD1 SCARB2 SCARF1 SCCPDH SCD SCN4B SCN7A SCNM1 SDC4 SDCBP2 SDHAF4 SEC24B SECISBP2 SELENOS SELPLG SEMA3B SEMA3C SEMA6D SEPSECS SERPINB9 SERPINF1 SERPING1 SETMAR SFRP1 SFXN5 SGCD SGK3 SGPL1 SGPP1 SH3PXD2A SHISA4 SHLD1 SHMT1 SHPK SIPA1L1 SIPA1L2 SIX4 SLC11A1 SLC12A2 SLC16A3 SLC17A5 SLC22A5 SLC25A15 SLC25A17 SLC25A24 SLC25A29 SLC25A38 SLC25A39 SLC25A42 SLC25A46 SLC26A6 SLC27A2 SLC35A1 SLC35E2B SLC38A4 SLC39A9 SLC43A2 SLC43A3 SLC4A4 SLC66A3 SLC6A8 SLC8A1 SLC9A8 SLCO4A1 SLFN5 SLIT3 SMAD2 SMAGP SMARCA2 SMDT1 SMO SMPD1 SMPD3 SMURF1 SMYD4 SNCG SNRNP35 SNTA1 SNTB1 SNX10 SOCS3 SOCS4 SPAG5 SPARC SPARCL1 SPEG SPHK1 SPI1 SPRY2 SRPX2 SSBP1 SSBP3 ST3GAL5 STAB1 STARD13 STC1 STK10 STK36 STK39 STRIP2 STX3 STXBP1 SVEP1 SWAP70 SYBU SYDE1 SYK SYNPO2 SZRD1 SZT2 TAB3 TACR2 TAF2 TBC1D20 TBC1D8 TBCEL TBL1XR1 TBX21 TCEA3 TCF7L1 TDRKH TEFM TES TEX264 TFAM TFB1M TFPI TFRC TGFB1 TGFB1I1 TGFBI THBD THBS1 THOC6 THY1 TIAM2 TIGAR TIMM10 TIMM13 TIMM8B TIMMDC1 TIMP3 TINAGL1 TLR5 TLR8 TMEM119 TMEM154 TMEM161B TMEM176A TMEM176B TMEM182 TMEM184B TMEM185B TMEM192 TMEM208 TMEM260 TMEM278 TMEM33 TMEM41A TMEM43 TMEM62 TMEM63A TMSB10 TMSB4X TMTC2 TMX2 TNC TNFAIP6 TNFAIP8 TNFRSF1B TNRC6B TNXB TOMM40 TOP3B TPD52 TPM1 TPM3 TPM4 TPPP3 TRABD2B TRAF1 TRAPPC12 TRIM2 TRIM67 TRIO TRIOBP TRMT9B TRPS1 TRPV2 TSHZ2 TSPAN6 TSPYL4 TST TTC33 TTF2 TTYH3 TUBA1A TUBB TUBB2B TUFM TUSC3 TXLNB TXN2 TXNDC5 TYMS TYROBP UBA3 UBAC1 UBE4A UBLCP1 UBXN4 UGDH UNC119 UNC93B1 UNG UQCC2 UQCC3 UQCR10 UQCRH UROS USP13 USP45 USP8 UTY VAMP4 VAT1L VAV3 VDR VEGFA VIPAS39 VPS45 VPS51 VPS52 VRK3 VSIR VTA1 WDFY4 WDR81 WEE1 WIPF1 WWC2 XKR6 YAE1 YARS2 YIPF3 YWHAH YWHAZ ZBTB18 ZBTB20 ZBTB34 ZCCHC4 ZDBF2 ZDHHC13 ZDHHC20 ZFYVE16 ZKSCAN7 ZKSCAN8 ZNF250 ZNF445 ZSCAN21 ZSCAN29 ZYX

Column: NIHMS1730380-supplement-2.xlsx-Sheet1-Unnamed_9
Caption: identified 1,276 such genes, indicated in Figure 3A as red circles and listed in **Table S2**
Genes (1122): ABCA1 ABCB7 ABCB9 ABCC10 ABHD15 ABI2 ABTB2 ACKR2 ACLY ACOT7 ACSS1 ACSS3 ACTN1 ACTN2 ACTN4 ADAM11 ADAM17 ADAM8 ADAMTS15 ADAMTS4 ADAMTS9 ADAMTSL3 ADAP1 ADCK1 ADCK2 ADCY10 ADGRA3 ADGRD1 ADGRE1 ADGRG1 ADPGK ADTRP AFDN AGBL2 AHCYL2 AHNAK AHSA1 AIF1L AIG1 ALCAM ALDH1A3 ALDH1L1 ALDH2 ALG11 ALKBH3 ALOX5AP AMACR AMDHD2 AMOT AMOTL1 ANGPT1 ANGPTL2 ANK1 ANKRD13B ANKRD44 ANKZF1 ANP32B ANPEP ANXA2 APCDD1 APH1A API5 ARB2A ARF4 ARHGAP25 ARHGAP29 ARHGDIB ARHGEF11 ARHGEF12 ARHGEF19 ARHGEF5 ARL14EP ARMC6 ARMCX2 ARPC5L ARPIN ARRB2 ASB2 ASL ASPA ATAD1 ATG13 ATL2 ATOX1 ATP10A ATP1A2 ATP1B1 ATP1B2 ATP2B4 ATP5MC1 ATP5MF ATP6V0A2 ATP6V0D2 ATP6V0E1 ATP6V1E1 ATPSCKMT AUTS2 AVEN AXL B3GALT2 B4GALNT1 B4GALT2 BASP1 BBS1 BBS10 BCAR1 BCAR3 BCAT2 BCKDHA BCL7C BEAN1 BGN BIN1 BMP8B BMPER BPNT1 BRD7 BSCL2 BTBD1 C1GALT1C1 C1QA C1QB C1QC C1QTNF12 C5AR1 CABCOCO1 CACFD1 CACNB1 CADM3 CALD1 CALM2 CAMK1D CAMK2B CAND2 CAPG CARD6 CARMIL1 CASP12 CASP8 CASQ2 CAVIN1 CBL CCDC125 CCDC126 CCDC191 CCDC47 CCDC57 CCDC80 CCDC88C CCNQ CCR2 CCR5 CCSER2 CD248 CD320 CD34 CD37 CD44 CD52 CD53 CD55 CD74 CD84 CD86 CD93 CDC34 CDC37L1 CDC45 CDH5 CDK2 CDKN2C CDO1 CDR2 CDSN CDT1 CEBPA CEBPD CENPU CEP44 CEPT1 CERCAM CFP CHCHD4 CHD7 CHMP1B CHN1 CHORDC1 CIAO1 CIAO2A CIAO3 CIAPIN1 CIB1 CIBAR1 CILP CIPC CLCF1 CLEC12A CLEC3B CLN3 CLU CMTM3 CNDP2 CNN2 CNN3 CNPY2 CNTNAP1 COA4 COA7 COASY COL12A1 COL14A1 COL15A1 COL18A1 COL1A1 COL28A1 COL5A1 COL6A1 COL6A2 COL8A1 COMTD1 COPS9 COQ3 CORO1A CORO1C COTL1 COX11 COX17 COX7A1 CPE CPN2 CPNE9 CPT2 CREB3L1 CREB5 CREBRF CREM CRIM1 CRISPLD2 CRYAB CRYBG3 CRYZ CSF1R CSF2RA CTBP2 CTDSP2 CTH CTSC CTSH CTSZ CTTNBP2NL CUX1 CX3CL1 CXCL16 CYBA CYBB CYP1B1 CYP26B1 CYP27A1 CYP2E1 CYP2U1 CYRIB CYTH3 CYTH4 CYTIP DAAM1 DAB2 DAPK1 DBN1 DBT DCAF11 DCHS2 DCN DCPH1 DCUN1D1 DDT DDX41 DDX46 DENND4B DESI1 DHRS11 DHRS9 DHTKD1 DLG1 DLK1 DMRT2 DNAAF10 DNAH17 DNAJA1 DNAJA4 DNAJB1 DNAJC11 DNAJC22 DNAJC25 DOCK2 DOCK8 DOK2 DOK7 DPH1 DPT DPYSL3 DTWD2 DTX2 DUS3L DUSP18 DYRK1B EAPP EBF2 ECM1 EEIG2 EFEMP2 EFHD1 EFS EGFLAM EHBP1 EHD2 EHD3 EID2B EIF2B3 ELF4 ELMO1 ELOVL3 ELP3 EMD EMILIN2 EMP1 ENDOD1 ENHO ENO3 ENPEP EPB41L2 EPB41L4B EPG5 EPHA2 EPHX1 EPS8 ERF ESRRA ETV6 EVA1C EVL EXD2 EXT1 EYA2 F11R FADS1 FADS2 FADS3 FAM114A1 FAM120AOS FAM162A FAM20C FAM234A FAM32A FAM43A FAM76B FAM78B FAP FARP2 FASTKD1 FASTKD2 FASTKD4 FAT1 FBH1 FBLN2 FBN1 FBXL15 FBXL18 FBXL2 FCER1G FCGR2B FERMT2 FGF10 FGFRL1 FGL2 FHIP1A FHL3 FILIP1L FKBP10 FLNC FN1 FN3KRP FNDC1 FNDC3B FNDC5 FNTB FOXN3 FOXP1 FPGT FRMD4A FRRS1 FSCN1 FSD1L FSD2 FSTL1 FUOM GALC GALNT16 GALNT6 GANAB GAS1 GAS6 GAS7 GCLM GDE1 GET3 GFM1 GFM2 GFOD1 GHITM GID8 GIN1 GK GLIPR2 GLT1D1 GMNN GMPR GMPS GNAI2 GNG2 GNPTG GOLPH3L GOT1 GPC3 GPR153 GPR157 GPR65 GPRC5C GRB14 GRIP2 GSDMD GSN GTF2IRD2 GTF3C3 GULP1 HACD2 HACL2 HAPLN4 HAVCR2 HCAR2 HCCS HCFC1 HCN2 HDAC11 HDGFL3 HDHD2 HEBP1 HELB HEPH HES1 HEXIM1 HEY2 HGF HIGD1A HIKESHI HIP1 HIVEP1 HMBS HMCN2 HMGCS1 HPRT1 HR HSD17B12 HSP90AA1 HSPA12A HSPA1A HSPA1B HSPA4L HSPA8 HSPA9 HSPD1 HSPE1 HSPH1 HTRA3 HVCN1 ICAM1 IDH3A IDNK IFI27 IFT140 IGFBP5 IKBKG IL1R1 IL2RG IL33 IL7R ILDR2 IMP3 INSIG1 INTS2 IQCC IRF5 IRF8 ISLR2 ITGA4 ITGA6 ITGB2 ITGB5 ITIH5 ITK ITM2A ITPK1 IVD JPH2 JRK KCNJ11 KCNK3 KCNQ4 KDM2B KDM4A KDM5C KIF26A KIF3C KIFC3 KIRREL1 KIRREL3 KIT KLF7 KLHDC1 KLHL22 KLHL24 LAMA4 LAMA5 LAMB3 LAMC1 LAMP2 LAMTOR1 LAPTM5 LASP1 LAT2 LBP LCP1 LCTL LDAH LDB2 LDHB LEKR1 LEO1 LETM1 LETMD1 LGALS3 LGI1 LHFPL6 LIFR LIMCH1 LIN52 LIPG LMAN2 LMO1 LOXL2 LPCAT3 LPL LRFN3 LRP8 LRRC8C LSP1 LYNX1 LYRM4 LZTR1 MAGED2 MAGI1 MAGT1 MANEA MAP1A MAP3K9 MAP4 MAPDA MAPRE2 MAPRE3 MARCKS MAST4 MAT2B MATN2 MAVS MBNL3 MCCC1 MCM3AP MCTS2 MCUB MDFIC MED12L MED13L MED14 MEDAG MEF2C MEIS1 MEST METTL15 METTL18 MFAP5 MINDY1 MIX23 MLX MMACHC MMP12 MMP14 MMUT MPC2 MPDU1 MPEG1 MPHOSPH8 MPP2 MPV17L2 MPZL1 MPZL3 MRPL15 MRPL20 MRPL36 MRPL46 MRPL47 MRPL54 MRPL9 MRPS11 MRPS18A MRPS23 MRS2 MSANTD4 MSRB1 MSRB3 MTCH2 MTCL2 MTFP1 MTG2 MTSS2 MTX2 MYADM MYCBP2 MYH9 MYL12A MYO1F MYOC MYOF MYRIP NAAA NACC2 NANS NAP1L1 NAV3 NBL1 NCF2 NCKAP1L NCKAP5L NCOA1 NCOA7 NCOR1 NDN NDUFAB1 NDUFB6 NEK6 NEO1 NEU3 NEURL2 NEURL3 NFE2L3 NFIB NFYC NGRN NID1 NID2 NLGN2 NNAT NOL4L NOXRED1 NPR2 NR1D1 NR1H3 NR2F6 NRAP NRDE2 NREP NRP2 NSUN3 NSUN5 NT5M NTN1 NTRK2 NUCB2 NUDT19 NUDT6 NUDT7 NUMA1 NUMBL NUP88 NUPR1 NYAP1 OAF OBSCN OLFM1 OLFML1 OSBPL2 OSCP1 OTOF OXSM P2RX7 P2RY6 P3H3 P4HA1 PADI2 PALMD PAM16 PCDH17 PCM1 PCOLCE PCSK5 PDCD10 PDE10A PDE1C PDE3A PDE4B PDGFA PDLIM2 PDLIM7 PDSS1 PECAM1 PER2 PF4 PFKP PGAP1 PGAP6 PGK1 PGM5 PHKG1 PI16 PIGQ PIK3R3 PIK3R5 PKIA PLA2G4A PLAT PLCD1 PLCE1 PLCXD2 PLD4 PLEK PLEKHG1 PLEKHM3 PLEKHO2 PLK2 PLSCR3 PLSCR4 PLXDC2 PLXNA1 PLXNA4 PLXNC1 PMM2 PNP POLA2 POLR1A PON3 POP7 POSTN PPFIBP1 PPIF PPM1M PPP1R13L PPP1R18 PPP1R2 PRCP PRDM11 PREX1 PRKAA1 PRKAB2 PRKCH PRKCSH PRKX PRNP PROCR PRODH PRR5 PRRC2B PRRX1 PRSS23 PRUNE1 PSD3 PSMB5 PSPC1 PSTPIP2 PTCD2 PTDSS2 PTN PTP4A3 PTPN14 PTPN21 PTPRJ PXDC1 PXDN PXMP2 PYGM PYGO1 QRSL1 QTMAN RAB11FIP4 RAB3A RAB3IL1 RAB5IF RAB6B RACGAP1 RAF1 RAP1B RARRES2 RASSF5 RB1CC1 RBKS RBM38 RBM47 RBM5 RBMS1 RBPMS2 RCN3 RECQL5 RELL1 RESF1 RETSAT RGCC RGL1 RGL2 RGS1 RHBDF1 RHOC RHOJ RILP RILPL2 RINT1 RIOX2 RNF182 RNF19B RNF5 RNPS1 ROBO4 ROCK2 RP2 RPAP1 RPS6KA3 RPS6KA5 RRAGC RRM1 RRM2 RTL8C RTN2 RUFY4 RXRB RXRG S100A11 S100B S1PR1 SACK1G SACM1L SAMD4A SAR1B SASH3 SAYSD1 SCARB2 SCARF1 SCCPDH SCD SCN4B SCN7A SCNM1 SDC4 SDCBP2 SDHAF4 SEC24B SECISBP2 SELENOS SELPLG SEMA3B SEMA3C SEMA6D SEPSECS SERPINB9 SERPINF1 SERPING1 SETMAR SFRP1 SFXN5 SGCD SGK3 SGPL1 SGPP1 SH3PXD2A SHISA4 SHLD1 SHMT1 SHPK SIPA1L1 SIPA1L2 SIX4 SLC11A1 SLC12A2 SLC16A3 SLC17A5 SLC22A5 SLC25A15 SLC25A17 SLC25A20 SLC25A24 SLC25A29 SLC25A38 SLC25A39 SLC25A42 SLC25A46 SLC26A6 SLC27A2 SLC35A1 SLC35E2B SLC38A4 SLC39A9 SLC43A2 SLC43A3 SLC4A4 SLC66A3 SLC6A8 SLC8A1 SLC9A8 SLCO4A1 SLFN5 SLIT3 SMAD2 SMAGP SMARCA2 SMDT1 SMO SMPD1 SMPD3 SMURF1 SMYD4 SNCG SNRNP35 SNTA1 SNTB1 SNX10 SOCS3 SOCS4 SPAG5 SPARC SPARCL1 SPATA17 SPEG SPHK1 SPI1 SPRY2 SRL SRPX2 SSBP1 SSBP3 ST3GAL5 ST7L STAB1 STARD13 STC1 STK10 STK36 STK39 STRIP2 STX3 STXBP1 SVEP1 SWAP70 SYBU SYDE1 SYK SYNE3 SYNPO2 SZRD1 SZT2 TAB3 TACR2 TAF2 TBC1D20 TBC1D8 TBCEL TBL1XR1 TBX21 TCEA3 TCF7L1 TDRKH TEFM TES TEX264 TFAM TFB1M TFPI TFR2 TFRC TGFB1 TGFB1I1 TGFBI THBD THBS1 THOC6 THY1 TIAM2 TIGAR TIMM10 TIMM13 TIMM8B TIMMDC1 TIMP3 TINAGL1 TLR5 TLR8 TMEM119 TMEM154 TMEM161B TMEM176A TMEM176B TMEM182 TMEM184B TMEM185B TMEM192 TMEM208 TMEM260 TMEM278 TMEM33 TMEM37 TMEM41A TMEM43 TMEM62 TMEM63A TMEM63B TMSB10 TMSB4X TMTC2 TMX2 TNC TNFAIP6 TNFAIP8 TNFRSF1B TNRC6B TNXB TOMM40 TOP3B TPD52 TPM1 TPM3 TPM4 TPPP3 TRABD2B TRAF1 TRAPPC12 TRIM2 TRIM59 TRIM67 TRIO TRIOBP TRMT9B TRPS1 TRPV2 TSHZ2 TSPAN4 TSPAN6 TSPYL4 TST TSTD3P TTC33 TTF2 TTYH3 TUBA1A TUBB TUBB2B TUFM TUSC3 TXLNB TXN2 TXNDC5 TYMS TYROBP UBA3 UBAC1 UBE4A UBLCP1 UBXN4 UGDH UNC119 UNC93B1 UNG UQCC2 UQCC3 UQCR10 UQCRH UROS USP13 USP45 USP8 UTY VAMP4 VAT1L VAV3 VDR VEGFA VIPAS39 VPS45 VPS51 VPS52 VRK3 VSIR VTA1 WDFY4 WDR81 WEE1 WIPF1 WWC2 XKR6 YAE1 YARS2 YIPF3 YWHAH YWHAZ ZBTB18 ZBTB20 ZBTB34 ZCCHC4 ZDBF2 ZDHHC13 ZDHHC20 ZFYVE16 ZKSCAN7 ZKSCAN8 ZNF250 ZNF445 ZSCAN21 ZSCAN29 ZYX
